Paper: PMC12513369 (part 2 of 5)
Source: Rummagene, which extracts columns of genes from supplementary tables. Genes are given as human symbols even where the study used another organism, and not in the table's order.

Column: gutjnl-74-6-s004.xlsx-intestine-Unnamed_15
Genes (81): MUC3A, UBE2J1, ITM2C, MT2A, UGT2A3, TMEM107, PHGR1, SEC11C, PRDX4, RBP2, PRAP1, SDC1, CES2, GUCA2A, MT1H, SPCS1, FABP2, SSR4, DPEP1, CCL20, SLC5A1, PIM2, POU2AF1, FKBP11, PLS1, DUSP5, HSP90B1, PPP1R14D, PDK1, CPEB4, MT1X, C3orf85, ALPI, CREB3L3, CD79A, ADIRF, MZB1, RAB30, ENPEP, MT1G, SLC26A3, ANPEP, TP53INP1, CDHR5, TM4SF20, MEP1A, ANKRD28, JCHAIN, FABP1, SI, PCK1, CYP3A5, CD27, GSTA1, CDHR2, TRIM31, DERL3, MYO15B, LMO7, HERPUD1, ACE, DGAT1, ALDOB, SSR3, MT1E, XBP1, AOC1, GLRX, ACSL5, SLC15A1, MUC17, TSC22D3, ACE2, GDA, ZBP1, TMC5, YPEL5, TXNDC5, CYP3A4, SMIM24, MT1M

Column: gutjnl-74-6-s004.xlsx-intestine-Unnamed_16
Genes (174): CD3G, CENPU, NUSAP1, MND1, MYBL1, CCNA2, MDM2, ALOX5AP, DHFR, REL, CDCA2, FNBP1, HLA-DMB, PRC1, GEN1, IFNG, AURKA, LCP1, HELLS, SGO1, BASP1, RUNX3, H2BC11, TNFRSF13C, CLSPN, PLK1, H2AC20, LAPTM5, DUSP4, SH2D1A, AURKB, EAF2, BUB1, MCM7, CENPK, CCNB2, ASF1B, RRM2, H1-4, TPX2, RACGAP1, GZMA, UBE2J1, H4C3, H1-5, ZWINT, KIF14, PTTG1, POU2F2, HMMR, ARHGAP11A, H2BC9, KIF11, HMGB2, KIF20B, TK1, GPR171, ECT2, RASGRP3, CDK1, APOLD1, COTL1, CDCA5, CCDC88A, RGS13, H3C2, PBK, CD22, CDC20, GTSE1, HMGA1, SGO2, H3C4, RNGTT, BCL11A, WEE1, PRDX2, RALGPS2, STAG3, MKI67, SMC4, UBE2C, PMAIP1, LTB, HJURP, CDCA7, STAP1, ASPM, HSPE1, DAPP1, TOP2A, CDKN3, RUBCNL, KPNA2, SWAP70, RBBP8, CRIP1, CKS2, CENPW, DEPDC1, TMSB4X, CORO1A, TUBA1C, H1-3, CASP3, RGS1, CD52, H2AZ1, POU2AF1, KIF23, BUB1B, CEP55, TYMS, H1-2, VPREB3, PTPRC, TMEM258, RAB30, HLA-DMA, CXCR4, NKG7, NCOR2, PCNA, SHCBP1, CCNB1, PCLAF, CCDC34, CTSH, ARL6IP1, RRM1, IRAG2, KNL1, UBE2T, IRF8, ESCO2, DUT, SEL1L3, MYBL2, CKS1B, MCM4, CENPE, GMNN, BATF, SMC2, CD2, CD79A, TUBB, CENPF, PEG10, CD38, STMN1, ERCC6L, BIRC5, SPC25, NUF2, TTK, HLA-DRB1, NCAPG, SPIB, MAD2L1, TUBA1B, TROAP, FAM111B, DLGAP5, HNRNPAB, DIAPH3, CD74, CKAP2L, ANLN, HMGN2, H3C8, ATAD2, MEF2C, C12orf75

Column: gutjnl-74-6-s004.xlsx-intestine-Unnamed_17
Genes (137): EGR1, RAB30, LAMA4, ITM2C, HSP90B1, MEF2C, VCAM1, IL1R1, SERPINE2, TCF4, HAPLN1, TNXB, COL18A1, CCDC102B, SPCS1, GPX3, EAF2, ACTA2, PTCH1, MANEA, COL4A1, TCF21, CCL2, LUM, COL3A1, C1R, SPARCL1, FHL1, TSC22D3, DKK3, MAPK10, CFD, PLAT, PXDN, COL6A1, FSTL1, CD79A, PRDX4, CITED2, SSR4, ADH1B, TMEM258, SPARC, VCAN, C7, DCN, DERL3, COL1A1, RND3, TXNDC5, IGFBP7, CTSK, WNT2B, CRISPLD2, LAMB1, NID1, MZB1, GGT5, NUCB2, MYL9, FBLN1, MFAP4, POU2AF1, CFH, PTGDS, CDH11, TMEM107, CXCL12, CDK14, TIMP2, EHMT1, COL6A3, LAMC1, TASL, CCN1, CALD1, PCDH7, COL4A2, TPM2, SPCS2, CXCL14, PDK1, SDC1, COL5A1, DUSP5, LGALS1, CP, MYLK, IL6ST, ADAMDEC1, FN1, CXCL1, CRYBG3, CD27, FKBP11, PIM2, HERPUD1, COBLL1, TMEM176A, XBP1, SEC11C, FBLN5, ANKRD28, PLPP3, SSR3, NFIA, FGF7, KRTCAP2, PLEKHH2, COL12A1, ITIH5, CD302, SPON2, FBN1, SYNPO2, CLMP, TAGLN, NUPR1, CCN2, ECM1, IGF1, CD38, RBMS3, TFPI, ZBP1, COL6A2, RDH10, COL1A2, A2M, JCHAIN, RBP1, IER2, RARRES2, C1S, CPEB4, ADAM28, EDIL3

Column: gutjnl-74-6-s004.xlsx-intestine-Unnamed_18
Genes (447): ABCA1, TNXB, CTSC, A2M, PRKAR2B, ANGPTL1, GLA, ZFYVE16, ANK2, RDH10, MEIS1, COL1A2, KCTD12, TFPI, POLR1F, GAS7, LAMC1, CPNE8, HLA-DQB1, BNIP3L, SDC3, RGS2, IFITM3, TNFAIP3, VCAM1, CFH, PLEK, CRYBG3, CTSS, MSR1, S100A4, FSTL1, HLA-DRA, TAGLN, C1QC, MMP12, IDO1, FCGR2A, TFRC, HMOX1, CTSD, COL5A1, YPEL2, CXCL8, ITGB2, IGSF6, CD36, CLEC12A, ADAP2, SLC2A3, CXCL9, IGFBP6, CST3, PLA2G7, TNFSF15, SOD2, PLAT, MRC2, IGFBP4, ABL2, ADAM28, IER3, WNT2B, YBX3, FABP4, GBP1, ICAM1, RB1, HLA-DMB, ASAH1, RBP5, CD40, NEXN, LOXL2, C1orf162, TNFAIP2, TIMP3, ECM1, CSF1, C5AR1, PAPPA, CD68, SELENOP, TUBA1A, PHLDA1, TNFSF10, ACKR3, SLC40A1, KLF4, C7, MYL9, NFKBID, ANXA1, MMP1, CD302, SDC2, MAPK10, KLF10, VAMP5, BCL2A1, CFD, FHL1, TYMP, DMXL2, LAMB1, FBLN5, TLR4, C1R, ZBTB10, LILRB2, STAB1, HLA-DRB1, CAPG, PALLD, ADGRE2, FN1, S100A13, CSTA, NPC2, ETS2, CSF1R, C1S, CCL4, MXD1, FCGRT, TMSB4X, LST1, IL6ST, CCR1, ZFP36L1, ENPP2, NR4A2, BASP1, ITIH5, COXFA4L3, STEAP2, MS4A6A, PROCR, IGF1, PCOLCE, COL4A1, LTBP1, FBN1, SERPING1, MYH11, CTSB, ATP6V1B2, EGR2, SERPINH1, ARID5B, CTSH, CEBPB, CPVL, ADAMTS2, RGS5, WARS1, GRN, SIRPA, PAPLN, DMD, F2R, LAMA4, CD14, SRGAP1, G0S2, IL1R1, NAIP, LYZ, CCL19, DNASE1L3, CCL3, ARL4C, TUBB, CLEC10A, NINJ1, MAF, NOTCH2, FUCA1, SERPINE2, MAFB, ACP5, SNX10, MARCKS, ATF3, PLEKHH2, C1QB, LILRB1, GBP5, VCAN, VEGFA, LILRB4, GPNMB, PLAUR, CLMP, CSF2RA, RBP1, DAPK1, GJA1, STEAP1, CXCL2, PTGDS, QSOX1, ACSL4, GSN, CXCL3, HLA-DQA1, NRP2, CDH11, NCAM1, LAPTM5, TPM4, CPM, SLAMF7, TIMP1, TIMP2, AIF1, GLUL, PALM2AKAP2, SERPINB9, OLR1, PLOD2, CCL2, PMP22, MMP19, IFI30, IER2, FTL, PSAP, BMP2, RASSF4, PRDM1, COL6A2, NABP1, SYNPO2, APOC1, HAPLN1, LUM, GK, CD163, IGFBP7, IRF8, TSHZ2, CD4, S100A9, CNN3, C1QA, TNIP3, ADAMDEC1, INSIG1, DNAJB6, FGF7, TCIM, BGN, SLCO2B1, CYBB, SASH1, MS4A7, MPEG1, NRG1, FCER1G, LAP3, NAMPT, NPL, TYROBP, ARL5B, MS4A4A, CD80, FTH1, GPR183, GPX3, TCEAL9, LIPA, FGL2, SAT1, AHNAK, TDO2, TGFBI, GADD45B, COL6A3, RNASE1, ETV3, TCF4, STEAP4, ABI3BP, TPM2, GEM, CFP, NFIA, DCN, FILIP1L, CCND1, PDLIM1, PLAU, HES1, TNFRSF1B, ACSL1, TMEM176B, SAMSN1, FRMD4A, MRC1, PPIF, FPR3, PTGS2, DSE, FABP5, HLA-DPA1, LCP2, CD209, TCF21, CXCL14, TCEAL4, AOAH, PLEKHO1, SEMA4A, TPM1, PDE4B, ZNF141, FBLN1, HLA-DMA, CRISPLD2, DUSP6, PEAK1, IL4I1, NUPR1, COL3A1, NR1H3, RBBP6, MFAP4, PLPP3, IL1B, CD274, DAB2, RNASE6, AKAP12, C1orf54, PHACTR1, NRP1, CD74, ISG15, CCDC71L, CALD1, RARRES2, RBMS3, CCDC88A, THBS1, CTSL, LILRB3, CAVIN1, DLC1, RHOB, CTSZ, IFI6, CHMP1B, C3, ID4, COL1A1, CD163L1, PCDH7, COL18A1, HSPB1, COL12A1, SPRY1, HLA-DOA, SRGN, AHR, SOCS3, EGR1, ADH1B, EDIL3, PILRA, DST, CXCL1, RND3, CD86, C3AR1, IFIT2, GASK1B, SPARCL1, ACTA2, HSPA5, IL23A, NID1, APOE, RGL1, CD93, COL4A2, NCF2, SERPINF1, SOX4, CCN1, MYO1B, PPP1R15A, RBPMS, HCK, RAB31, EPAS1, CMIP, LPAR6, GREM1, PTCH1, SPARC, ENC1, LACC1, ADM, EMILIN1, LRP1, SGK1, CD63, NFKBIA, IGFBP3, MYLK, LGALS1, GUCY1A1, COL6A1, CXCL12, CD83, LPP, TMEM176A, CCN2, SLC8A1, SPON2, MMP3, CLEC7A, PLIN2, HSPA1A, FCGR3A, CCDC102B, DUSP2, ATP2B1, LITAF, PTPRE, LGMN, DMKN, CP, TGM2, VSIG4, DKK3, FOLR2, HLA-DPB1, EFEMP1, LCP1, ZNF331, TFEC, TEAD1, PXDN, DPYSL3, SCIMP

Column: gutjnl-74-6-s004.xlsx-intestine-Unnamed_19
Genes (80): CD22, NR4A2, TPSB2, USP53, CLU, RGS2, RAB27B, TUBA1B, STMN1, TFDP2, ARL5B, BCL2A1, CD69, CAPG, TSC22D1, ACSL4, AHR, DUSP6, ADGRE2, ANKRD36C, CSF1, ANKRD28, CD84, REL, HPGD, MLPH, ANXA1, DDIT4, TIMP3, PTGS1, PLIN2, RBBP8, IFIT3, LIF, ADRB2, CAVIN2, IRAG2, GLUL, P2RY14, VWA5A, TTLL7, TUBA1A, SGK1, THAP2, IL18, ELL2, AREG, KIT, RGS13, NR4A3, LMNA, NFKBID, CPM, NFKBIA, SRGN, CREM, CD83, SAMSN1, S100A6, CLEC12A, LAPTM5, PSTPIP2, CADPS, H2AZ1, ZNF331, TNFSF10, CPA3, ID2, HPGDS, DHRS9, SERPINB1, ALOX5AP, KLRG1, PCNX4, CLNK, TSPYL2, ASRGL1, AHNAK, HAVCR2, SYTL2

Column: gutjnl-74-6-s004.xlsx-intestine-Unnamed_20
Genes (374): CCL2, ETS2, LDLR, ARHGEF5, PDLIM1, AKR1B10, SI, ITGA2, GADD45B, TNFSF10, AKR1C3, SMIM24, FILIP1L, SDC2, MOGAT3, MUC17, DPP4, IL6ST, CD63, PLAC8, CLMP, CD24, FHL1, PCOLCE, TMPRSS2, ATP1A1, ID1, CYP3A5, CCN2, MAOA, IL32, FABP2, DLC1, SLC5A1, DUOX2, NEXN, TDO2, CDHR5, EDIL3, PPP1R14D, PCDH7, SDCBP2, FABP4, CXCL12, DMBT1, MMP1, NCOA7, TNXB, ITGA6, TCEAL4, MISP, FGF7, COL1A1, APOC2, RBP2, PEPD, HKDC1, WNT2B, GADD45A, TM4SF20, CPS1, ANXA4, SOX4, TAGLN, DSP, HHLA2, PTGR1, CXCL1, CAT, CDH17, NOS2, PXDN, KRT18, A1CF, TIMP3, ERRFI1, SOX6, FAM3D, ADM, ADAMDEC1, NOSTRIN, CDHR2, RHPN2, LAMB1, PLCG2, TENT5A, TCIM, NEDD4L, NR1H4, C3orf85, C11orf86, OAT, MXD1, IER2, COL3A1, PSD3, LRATD1, FABP1, COL12A1, MUC13, ARL14, GJA1, MYO1A, CEACAM1, ARL4A, ANXA2, INAVA, CTSC, CCDC102B, MGST3, GSTA1, FBN1, OLFM4, GPRC5A, GBP1, GPX2, CLDN4, EPCAM, SERPINH1, CYP3A4, SPTBN1, LMO7, IFITM3, SLC25A37, NID1, ACE, CREB3L3, COL6A3, ADAM28, CES2, HSPE1, DST, LGALS3, DSG2, TMEM176A, PTPRF, KRT8, CFH, LAMC1, PLAT, MEP1A, TSPAN1, RRBP1, GPAT3, USP53, HSPA1A, DDR2, ASS1, RBP1, NFIB, FAT1, SCIN, SMIM22, ATF3, GEM, ST14, LIMA1, IGFBP7, COL4A1, RETREG1, CFD, SPARCL1, EDN1, MT1X, SELENBP1, MALL, MFAP4, F2R, PKP2, PLOD2, SLC6A8, FSTL1, MYO15B, XDH, LGALS2, COL1A2, DSC2, S100A10, ATP10B, FHL2, ECM1, DENND2B, HSPD1, EPHA2, MT1E, COL18A1, EGR1, LCN2, ALDOB, MYL9, ANPEP, AGR3, A2M, SFN, GIPC2, CDH11, ENPEP, C19orf33, BNIP5, FBLN5, LAMB3, ACTA2, HAPLN1, ALPI, PHLDA1, CP, CIDEC, FBLN1, PRAP1, PIGR, UGT2A3, LAMA4, MGST1, S100A16, AHNAK, FN1, CAMK2N1, FCGRT, IGFBP4, QSOX1, GLRX, NPNT, TXN, LIPH, TPM4, S100A14, COL5A1, SERPINA1, S100A6, IFI27, GCNT3, LEAP2, TRIM31, CYBRD1, PCK1, MT1H, HPGD, C1S, CDH1, C7, VCAN, SLC26A3, RBPMS, DCN, ABCG2, SPINT2, CD55, KRT20, PLPP3, CXCL14, CBR1, ANK2, SPINK1, MMP3, PTGDS, SLC3A1, S100A13, TCEAL9, PRSS3, GDA, COL6A1, ANGPTL1, NFIA, CALD1, DGAT1, SERPINF1, PHGR1, LRP1, CCL15, C1R, LAMC2, LGALS1, SLC20A1, PLS1, EPAS1, MT1M, COL4A2, GPX3, MALRD1, ADH1B, HBEGF, TFPI, NR4A1, MT1F, CTNND1, IGFBP6, CCDC68, GOLM1, CTSK, PRDX2, ELF3, ITIH5, SLC51B, LGALS4, RARRES1, TPM2, PTCH1, TCF21, CRYBG3, ATP8B1, MT1G, SLC44A4, B3GNT5, CGN, SELENOP, FLNB, IGF1, GPA33, MUC3A, CIDEB, ADIRF, MYO6, DPEP1, CLDN7, THBS1, RARRES2, FABP5, HNF4A, LUM, BCL2L15, MT2A, CMBL, TMPRSS4, MEIS1, VIL1, COL6A2, TPM1, CCL20, PMP22, LMNA, CYSTM1, EMP1, CDKN1A, TSPAN8, TIMP2, MRC2, STEAP1, CFB, RDH10, AOC1, RAB11FIP1, CD9, TBX3, TMEM176B, PHLDA2, CYB5A, C1orf115, CCN1, CNN3, LPP, VCAM1, MYH14, TMC5, ACSL5, CRISPLD2, TM4SF5, JUP, TUBA1C, STEAP2, KRT19, XPNPEP2, DHRS11, SPARC, PDZK1IP1, COXFA4L3, ATP1B1, RND3, MATN2, CD302, IL1R1, CCL28, GUCA2A, LAMA3, MYLK

Column: gutjnl-74-6-s004.xlsx-intestine-Unnamed_21
Genes (334): DEPP1, CDKN1C, CADPS, NEUROD1, RAB3C, LGALS4, HSPH1, SLC12A2, ARRDC4, MCOLN3, CD24, ANKRD36C, MEP1A, TM4SF5, RBM47, LMNA, RAB3B, IGFBP2, ANKH, CXADR, RAB11FIP1, KRT8, DACH1, NPDC1, RHOB, ENPP1, ATP8B1, ERRFI1, EGR1, HSPA2, CYB561A3, ETV1, MAP1B, PKDCC, PRPH, SHTN1, GPX2, GLUL, HOPX, CLDN3, NET1, ARL14, SLC5A1, BAIAP3, MGST2, CA8, RAB9B, S100A6, CHGB, BEX1, LRATD1, TMEM74B, SLC44A4, OLFM4, PCLO, PRKAB2, HSPB1, REG4, ASGR1, CHGA, B3GALT5, RASD1, HNF4G, PLCXD3, PROM1, HSPD1, PPP1R14D, TMC5, DDC, MDK, FOXA2, PPL, SPINK1, IFRD1, TPH1, STMN2, GUCY2C, SYP, NRARP, A1CF, CYP4F3, CLU, TTR, MYO6, DMBT1, BAG1, RNF186, SPINT1, KRT19, PTPRG, CACNA1A, DYNC1H1, MCF2L, CAMK2N1, SOX6, ZFAND2A, MS4A8, SPTBN1, TTLL7, ZFYVE16, SEMA3C, ARL6IP1, TRAK2, CFB, CPEB4, CITED2, MGAM2, C2CD4B, SELENBP1, PAX6, ARG2, LMO7, ODC1, EPHB3, MARCKSL1, ELAPOR1, ITGA6, MUC13, TGFBR3, RASSF6, VIL1, RBM33, IER2, LPP, SYT7, FOXA1, EGR2, SCG5, ATP6V1B2, B3GNT5, BNIP5, TCEAL4, DNAJA4, LGALS2, CALML4, ELF3, PHLDA1, TP53I3, ICA1, ITGB8, SEMA6A, SST, RND1, TSPYL2, DNAJB6, FFAR2, MXD1, FXYD3, SCGN, KHK, TP53INP1, ADH6, PALLD, KCNH6, SMIM22, ADGRF1, RGS4, RIMBP2, CDH17, SORBS2, ATP2B1, LCN2, CDC50B, CMIP, EPHB2, SERINC5, PTCH1, PTMS, EPCAM, DSP, INSM1, HNRNPAB, ARX, PKIB, MARCKS, CRYBA2, F3, INSR, HMGCS1, ZNF618, RFX6, ALDH1A1, ECM1, FCGRT, PPP1R9A, GCNT1, PDE8B, HK2, TEAD1, PRUNE2, SLC5A3, ZNF165, CEP126, KRT20, KCNJ3, RIMS2, PRAP1, NR4A1, CPE, PLS1, ETS2, C12orf75, PRXL2A, SLC38A11, TMEM97, CTNND1, PCSK1N, ENAH, ESRP1, IRF6, RETREG1, MYO1A, CBR1, FAM110C, CLDN4, ENPP2, CDX1, LYPD8, SLC28A3, CYB5A, KCTD12, HSPA5, RBP1, BAMBI, CLDN7, TPPP3, CES1, ADH4, NFASC, TSC22D1, RAB25, RFX3, CD63, MALRD1, ALDOC, DPEP1, ATP1B1, BCL11A, PTPRF, SLC29A4, FLVCR1, DIRAS3, TSPAN13, KIF5C, HSP90AA1, HSPA1A, PRDX2, PRSS3, TFF1, UCN3, HMGA1, STMN1, PCSK1, SLC7A8, TUBA1A, TXN, JUP, SLC15A1, CYP3A5, AGR2, ATF3, MET, FEV, CACNA2D1, IGFBP3, PDK4, HECW2, HSPA1B, SOX4, C6orf141, DNAJB1, KLF5, AOC1, SCG3, SSTR2, RCAN2, CDH1, LIMA1, KLF10, RGMB, HNF4A, S100A10, TMX4, ELL2, SEC11C, SI, MBOAT2, ATP1A1, RBBP6, TSPAN1, HBB, FOXA3, DMXL2, KRT18, PHLDB2, SYT13, IGSF10, NAIP, DSG2, SOX9, GALNT12, SLC7A2, ISL1, ERLN, ADCY2, NKX2-2, COXFA4L3, AZGP1, ARFGEF3, TMEM45B, WEE1, PROX1, CYSTM1, DPP4, OAT, PLEKHG3, AP1M2, MAP7, HEPACAM2, CDHR3, ACSL1, TENT5A, GALNT7, CNKSR3, RARRES1, ST14, GHRL, RNASE4, RAMP1, ADM, TRNP1, PERP, EHF, EGR3

Column: gutjnl-74-6-s004.xlsx-intestine-Unnamed_22
Genes (298): DEPDC1, CKS1B, WNT2B, RBP1, TNXB, FOXM1, PCDH7, RGS13, GEM, PLAT, NUF2, HMGA1, SDC3, RGS5, TUBA1B, LAP3, UBE2T, IGFBP4, CAV1, TFPI, SLC2A3, CDK1, RARRES1, COL4A2, LCP1, TMSB4X, MYH11, COL5A1, HSPA1A, ACSL4, HSPD1, DPYSL3, S100A6, CFB, TDO2, RBP5, CXCL14, GJA1, FAM111B, AKAP12, PRKAR2B, ARL6IP1, VSTM4, KIF20B, H4C3, CENPA, SERPINE2, DHFR, TCEAL4, SLC25A37, A2M, MFAP4, LIMA1, CFD, VCAN, TPM2, KPNA2, IGFBP3, THBS1, PMP22, PLEKHH2, AURKA, DIAPH3, TPM4, TCF4, BGN, SPARC, FN1, TIMP3, PBK, SHCBP1, PCNA, DYNC1H1, TPX2, LRP1, IRAG2, CCNB2, H1-5, CRIP1, PRDX2, MFGE8, CSRP1, S100A13, COL4A1, TPBG, FADS1, CCL2, ZWINT, GEN1, SGO1, TMEM176B, NEXN, PALM2AKAP2, MND1, CP, ESCO2, DLC1, NID1, RRM1, FABP5, DKK3, EGR1, YBX3, STMN1, LAMB1, HMGB2, CCDC71L, SERPINF1, NPNT, CDC20, EGR3, ARID5B, EDIL3, CRYBG3, KIF14, BUB1, AURKB, ABHD5, SPRY1, SMC4, C1S, NEK2, UBE2C, SDC2, ANGPTL1, CCDC102B, C7, CALD1, CLMP, H3C2, C1R, PAPLN, CLSPN, MYH10, CD63, CKAP4, IL6ST, CCNA2, ADH1B, ASPM, LPP, COL7A1, TIMP1, FBLN5, TCF21, KIF4A, HMGN2, CENPE, CCDC34, MYBL1, KIF23, GTSE1, LGALS1, FGF7, KIF15, FAT1, TPM1, ABI3BP, CTSL, TRPA1, MAP1B, ATAD2, IFITM3, RARRES2, MMP3, COL6A2, LOXL2, TBX3, LAMA4, IGF1, HSP90AA1, PEAK1, ID3, ACTA2, MMP1, SPON2, H2AC20, ADAM28, MKI67, NCAM1, NFIA, GGT5, MRC2, NRG1, S100A4, PDLIM1, PHLDA1, CDCA7, H3C8, COL6A1, TK1, NR4A1, SYNPO2, MAPK10, COL1A1, CDCA5, ZFP36L1, FHL1, MCM7, CENPK, ECM1, CRISPLD2, PTCH1, MYBL2, SPARCL1, STEAP1, H1-2, PTPRG, PDGFRB, EFEMP1, GPX3, TRIL, CCN2, SMC2, OLFML1, TUBA1A, CXCL1, CTSC, COL12A1, PXDN, BNIP3L, PROCR, NCAPG, H2AZ1, RBMS3, FILIP1L, H3C4, HAPLN1, H1-4, MCM4, CD302, RRM2, TEAD1, DCN, COL3A1, GMNN, HNRNPAB, CDKN3, COL18A1, BMP2, LUM, CXCL12, CKS2, COL1A2, HELLS, CENPF, GSN, CORO1A, IER2, RDH10, APOE, RBPMS, PTTG1, CENPU, BCL11A, CCN1, COL6A3, HMMR, IGFBP7, IGFBP6, H1-3, PEG10, VCAM1, ITIH5, TOP2A, CDCA2, CNN3, FSTL1, RACGAP1, DACH1, NUSAP1, CFH, TUBB, VPREB3, GAS1, ANK2, PCLAF, SPC25, ADAMDEC1, ASF1B, SERPING1, PALLD, QSOX1, PRC1, FBXO5, DUT, SLIT3, SACK1D, TCIM, LTBP1, MYL9, FBLN1, TIMP2, PTGDS, TAGLN, TMX4, IRF8, CENPW

Column: gutjnl-74-6-s004.xlsx-intestine-myeloid_reclustered-Unnamed_1
Genes (132): SERPINB9, RHOA, ZFP36, CXCL2, CAP1, CD83, FTH1, CYRIA, ANXA1, IL1RN, CXCL3, CTSS, LAP3, CDKN1A, GBP5, SLC2A3, ANXA5, RASGEF1B, PLEK, CD44, NR4A3, GK, NR4A2, PRDM1, SDCBP, ATP6V1B2, FCER1G, TNF, INSIG1, PFKFB3, RPS13, LCP2, WARS1, GABARAP, SOCS3, CXCL8, C5AR1, TMSB10, SRGN, CXCL10, NFKB1, G0S2, LIMS1, ACTR2, WTAP, TPM3, FKBP1A, RNF149, YWHAZ, PPIF, PTGS2, H3-3B, OLR1, GLUL, H3-3A, DUSP6, PTPRC, COTL1, NAMPT, TNFAIP3, CCL3L1, ETS2, ZEB2, IDO1, GNA13, CSNK1A1, CXCL9, GPCPD1, S100A4, SH3BGRL3, BCL2A1, TIMP1, STAT1, S100A11, CALHM6, EIF1, CCL4, MXD1, FYB1, CYBB, DUSP1, VIM, KLF6, EREG, GBP4, ATP13A3, GBP1, PCBP1, CMTM6, SGK1, IFI30, LYZ, NFKBIA, TNFAIP2, IER3, COXFA4L3, S100A8, CEBPB, PNRC1, LITAF, IL1B, BASP1, FOSL2, ATP1B3, MCL1, SERPINB1, PTPRE, CCL3, GBP2, ACTB, CD48, PABPC1, VMP1, RBM47, LCP1, GPR183, AIF1, SOD2, RPL23, MT-ND1, SAT1, PLAUR, HIF1A, CYRIB, ARL5B, THBS1, PDE4B, BTG1, ICAM1, S100A9, CTNNB1, NFKBIZ

Column: gutjnl-74-6-s004.xlsx-intestine-myeloid_reclustered-Unnamed_2
Genes (256): CAPG, CYRIB, GPX4, ARL4C, CD81, PLEKHB2, GPCPD1, MMP9, MS4A4A, IDO1, CTSL, LYZ, ANXA5, GRB2, DNASE1L3, FCER1G, TMEM176A, GNG10, SCARB2, IGSF6, CTSA, RAB7A, ZNF331, ABCA1, CD163, HEXB, PLA2G7, ASAH1, KPNB1, MAF, SERPING1, STAT2, RNF13, CYBB, TGOLN2, LY96, TMBIM4, LIMS1, RAB10, STAT1, LAPTM5, SNX6, RNF213, LAPTM4A, APOE, ATP1B1, APOC1, SOD2, LYN, NCOA4, FCGR3A, GBP1, CD68, NPC2, ITPR2, IL7R, LILRB4, TUBB, VOPP1, MGST3, GNS, ATP6AP1, PMP22, ATP1B3, BHLHE40, CALR, NR1H3, LITAF, UQCR10, FUCA1, IL2RG, M6PR, CTSH, C2, ZFAND5, CXCL16, CSF2RB, CCL18, IDS, SNX10, HLA-DMB, CD74, CTSS, SLC8A1, COXFA4, GSTO1, UBE2D1, CD44, PRKAR1A, B2M, SOCS3, TRAM1, SELENOS, GRN, CD63, PGD, GPNMB, GLUL, SAT1, TXN, LAMP1, CANX, CTSD, C5AR1, GM2A, HSPA8, GBP5, TYROBP, MACROH2A1, ADAMDEC1, ARL6IP1, ATP6V1A, YPEL5, UBXN4, CTSB, STOM, TFRC, PSAP, TAX1BP1, ATP6V0E1, ATP6AP2, IL18, ITGB2, ENPP2, FCGR2A, IFI30, BASP1, LGALS1, HLA-B, HLA-A, NOP10, SGK1, TNFSF13B, CXCL10, CSTB, WSB1, CD4, LGMN, DBI, CD86, EIF1B, APOL6, RNASEK, YBX1, COXFA4L3, PRCP, SLAMF7, C1QB, SGPL1, LIPA, C3AR1, TSC22D1, ATP6V0C, ATP6V0B, CD53, CMTM6, MOB1A, ARL6IP5, SDCBP, C1QC, FNIP2, AKR1B1, MT2A, LGALS3, DYNC1H1, MS4A7, BRI3, TAPBP, MFSD1, PRDX1, PCBP2, GLRX, RBM47, PIK3AP1, SLC40A1, FYB1, MMP12, PLXDC2, TIMP2, ATP2A2, CD59, FNDC3B, CELF1, FTH1, WARS1, ITM2B, ACP5, ADA2, SQSTM1, HIF1A, HLA-DQA1, RAP1B, IFNGR1, SCPEP1, CD164, HLA-C, S100A11, SLC20A1, TMEM176B, CPVL, DMXL2, PLSCR1, ATP6V1F, CTSZ, TMEM59, RGS2, CD48, ATOX1, TPP1, FKBP1A, TMEM50A, NDUFB2, EML4, TMBIM6, RPS27L, G3BP1, PLD3, SLAMF8, GABARAP, HLA-DRA, DAB2, PDE4B, CALHM6, CTSC, PDE4DIP, COX6C, PPT1, RNF149, YWHAG, ATP6V1B2, MPEG1, CAPZA2, CD84, COX7A2, CREG1, ARL8B, MTHFD2, CLEC7A, SLC7A7, RAB1A, GBP4, HLA-DRB1, FTL, CLEC4E, TFEC, CHMP1B, RNF130, PKM, RPN2, LAMP2, HLA-DMA, APLP2, ZFYVE16, FPR3, CXCL9, C1QA

Column: gutjnl-74-6-s004.xlsx-intestine-myeloid_reclustered-Unnamed_3
Genes (159): DPYSL2, PLAT, EDIL3, CCND2, SOCS3, MT2A, DST, ARGLU1, RND3, PDLIM1, SQSTM1, HIF1A, SEC62, LMAN1, STAT2, COL12A1, COL4A1, MORF4L1, CALU, CTSC, S100A13, FBN1, SEPTIN7, BST2, ACSL4, PRNP, IFITM2, CALD1, DCN, ZFP36L2, PHLDA1, CD302, TXNIP, HSPA1A, PPIB, RARRES2, CCN1, S100A6, ARID5B, IER2, PLPP3, MACF1, AHNAK, TPM4, COL3A1, FOSB, TCIM, ITGB1, LEPROT, TIMP2, NUCKS1, SLC38A2, A2M, SERPING1, TNFSF10, LUM, JUN, CD59, LDHA, COL6A1, PLAU, TNRC6B, CTSK, COL1A2, TUBB, COL6A2, RRBP1, LGALS1, TMEM59, ERH, C1S, IFI27, DSTN, CNBP, SPARCL1, IFITM3, IL1R1, PRKAR1A, SKP1, TMEM50A, LMNA, DDX17, CXCL14, PMP22, CD63, VIM, HMGB1, IGFBP7, ARID1B, SRSF11, APP, ADAMDEC1, TFPI, STOM, EGR1, CXCL6, SPARC, FSTL1, IGFBP5, JUND, PDGFRA, C1R, LAPTM4A, NFIA, CCL2, LAMC1, ARF4, PCBP2, PTGDS, NID1, SEC31A, SELENOM, NNMT, FBLN1, COL1A1, COL5A2, COL4A2, CCN2, FNDC3B, CD81, YBX3, TPM2, COL6A3, ATP2A2, PNISR, JUNB, ATRX, VCAN, COXFA4, SCARB2, TCF4, CFH, TPM1, MYLK, TIMP1, VCAM1, ZFP36L1, LPP, RBMS1, HSPA1B, CXCL1, FOS, FABP5, TUBA1A, HP1BP3, SEPTIN2, RAP1B, RAB31, EPAS1, MMP2, CCL11, MYH9, TMEM176A, IL6ST, DDR2, SERINC1, TMEM176B, UGCG, EID1

Column: gutjnl-74-6-s004.xlsx-intestine-myeloid_reclustered-Unnamed_4
Genes (146): RPL31, RAC1, LST1, HLA-DMB, A2M, TUBA1B, ARHGDIB, RPL3, SNX6, MS4A4A, SELENOP, HLA-DQB1, CCDC88A, DYNLL1, HSP90AA1, HSPH1, RPS4X, CLTC, CD209, UQCRB, GNAS, CYBA, SLC40A1, FOS, CD4, MS4A7, GRN, RPL12, CD164, RPL19, CTSD, LILRB5, UTRN, HSPD1, CLEC7A, RPL29, DAB2, FPR3, CPVL, SH3BGRL, FUCA1, TMEM176B, HMGB1, RPL13A, C1QA, PSAP, CAPZB, FGL2, IFI16, ARL6IP1, MAF, MRC1, JAML, RGS10, HCLS1, RBPJ, RGS1, IER5, FCGR2A, SAMHD1, CD163, DNASE1L3, CD74, FTL, HLA-DPB1, ZFP36L1, ASAH1, RPL15, RPL27A, ITPR2, VAMP8, LPAR6, CALHM6, HES1, TXNIP, LGMN, IGF1, NAIP, RGS2, TYROBP, AKAP9, GIMAP4, SERF2, MS4A6A, HLA-DRA, TPT1, CTSC, FCGRT, STAB1, C1QB, C1QC, KCTD12, AIF1, GNAI2, RACK1, UBC, PPIA, TGFBI, JUN, QKI, RNASE6, TMSB10, SLCO2B1, YBX1, GADD45B, CSF1R, VSIG4, LAPTM5, CD63, HLA-DQA1, TPP1, CD68, LACC1, EEF1G, LAMP2, ARPC3, UBB, RPS20, HSPA1A, FCGR3A, RPS9, TMSB4X, NACA, CST3, RB1, HSPA1B, CTSB, CTSZ, MPEG1, HLA-DPA1, HLA-E, MAFB, HNRNPU, HLA-DMA, RNASET2, DNAJB1, NPC2, PDK4, AHR, IER2, LIPA, ITM2B, FCER1G, HLA-DRB1, PHACTR1, IGSF6

Column: gutjnl-74-6-s004.xlsx-intestine-myeloid_reclustered-Unnamed_5
Genes (115): EML4, SH3BGRL3, CALM1, RPL14, RPL35A, KDM6B, BTG1, RPS10, NFKBIZ, RPS4Y1, KLRB1, GPBP1, DDX24, RPS25, TSC22D3, RPL23A, SRSF2, DDX5, PPP1CB, SRSF7, ZFP36L2, RPS19, SARAF, REL, PRRC2C, RPL11, JMJD1C, CCL5, AKAP13, RUNX3, MBNL1, ANKRD12, SF1, RPS20, TOMM7, NR4A2, PABPC1, RPSA, JUND, RORA, N4BP2L2, RPLP1, FOSL2, RPL34, SEPTIN7, CD48, RPL10, IL7R, DDX17, RPS27, CCNI, RPL31, RPL18, FYB1, CREM, EEF1A1, MAF, WIPF1, IL32, GBP5, ARHGDIB, RNF213, EIF4A2, RPS8, PNISR, RPL32, RPS23, HNRNPA2B1, CXCR4, HSP90AA1, RPL21, GBP2, RPL9, RPL17, ZNF331, STK4, S100A4, SRSF5, SFPQ, RPS17, RPS13, YPEL5, RPS15A, YWHAZ, CD3D, RPS3A, CELF2, MSN, HNRNPH1, RPL30, RPL41, RPS3, CD69, RPS12, RPS4X, RPS14, RPS6, CD52, VPS13C, KMT2E, PTPRC, RPS27A, IRF2BP2, STK17B, TNFAIP3, RPL13, YWHAB, SRSF3, RPLP2, RPS18, RPL39, FUS, ANXA1, DAZAP2, SLC2A3

Column: gutjnl-74-6-s004.xlsx-intestine-myeloid_reclustered-Unnamed_6
Genes (133): RPS26, RPL36, MT-CO2, RPL35, RPS15, CYP3A5, EPCAM, KRT8, S100A6, SCP2, PLCG2, NDUFS6, PCK1, KRT19, NDUFS5, PRR13, SERPINA1, UQCRQ, KRT20, DGAT1, EDF1, HSPD1, SRI, APOC3, ANPEP, REG3A, CLDN4, ATP5MK, MUC13, PLA2G2A, FABP2, KRT18, MGST3, ELF3, COX4I1, ATP1A1, SPINK4, DEFA5, CYSTM1, ATP1B1, CCL4L2, MT-ND4, AGR2, CD55, RPS5, GAPDH, ATP5PF, MT-ND3, MT-ND1, EEF2, RPS2, SLC25A5, ATP5ME, COX7B, LDHA, CALM1, LGALS3, SI, APOA1, EZR, MT2A, MT-CYB, RPL18A, UQCR10, ANXA2, MT-ATP6, MT-ND4L, S100A10, RPS18, REG1A, MT-ND5, REG1B, SOD1, APOA4, DEFA6, SPINK1, NDUFA13, OAT, ATP5F1B, MT-ND2, IFI27, RBP2, ADIRF, PRAP1, OLFM4, GSTA1, COX5B, CRIP1, TSPAN8, PHGR1, HSPE1, RPL13, COX6C, COX6B1, RPL29, LGALS4, FABP6, CCL20, POLR2L, MT-CO3, UQCR11, CES2, DDT, FABP1, RPL8, DNAJB1, COX6A1, NDUFA1, HLA-DRB5, DMBT1, APOB, GSTP1, ATP5MC3, MT-ATP8, ATP5IF1, MYL12B, PEBP1, CAST, PIGR, CYB5A, IL32, MT1G, RPS29, COX7C, MIF, CLDN7, MT-CO1, ELOB, NDUFB1, P4HB, ALDOB, SERPINB6, TPI1

Column: gutjnl-74-6-s004.xlsx-intestine-myeloid_reclustered-Unnamed_7
Genes (262): FOLR2, RPL36A, GRN, C1orf54, RPL8, RPL35, HSPA5, MT2A, CALR, PET100, CTSA, EML4, CXCL2, MAF, FUCA1, TMEM176B, CD4, ARL5B, PPP1R15B, HSP90B1, ARHGAP18, ITPR2, MPEG1, HNRNPU, PLIN2, MARCKS, PLA2G2A, EGR1, GADD45B, CSTB, STAB1, DNAJB6, RBPJ, MT1G, RNASET2, SELENOS, REG1A, MMP19, ASAH1, AHR, FOSB, ARF1, BST2, PSAP, C2, ATP5ME, LGMN, CLTC, SLCO2B1, TPT1, PPIB, RNF130, LAPTM5, MAFB, TMA7, SLAMF7, FCGRT, HES1, JUN, ZNF331, C1QB, IFITM3, ATF3, PSMA7, CHMP1B, DDX24, SPRED1, ST13, CD81, CD63, RPL37A, PLD3, TNFAIP3, APOC1, ATP5F1E, KCTD12, REG3A, RPL36, MAN2B1, MMP9, ARL4C, KLF4, ATP6V0B, PPP1R15A, LACC1, TMEM176A, CLEC7A, PNRC1, ACP5, CALM2, SPINK4, PDIA4, TGFBI, TNFAIP8, ZFP36, DNASE1L3, CD74, PTGS2, CCNL1, GNG5, CD163, FOS, IER2, GOLGA4, RPL18, NFE2L2, TNFRSF14, RPL28, ITM2B, MT-ATP8, ARPC4, HLA-DOA, RPS15, CD68, NDUFB1, CTSL, BLVRB, PRDM1, HLA-E, SCARB2, MS4A7, RGS1, AGR2, TFRC, DEFA5, CD93, CTSC, FCGR2A, CCL4, PDIA6, CTSD, HLA-DMB, ATP6V0C, PLCG2, PLA2G7, TTYH3, IFI16, CCL3, GPNMB, CSF1R, FCGR3A, RPL37, NR4A2, FTL, ATP5MF, GNAI2, SEC62, NDUFA13, RNASEK, DSE, CAPZB, BTG2, SELENOP, CTSZ, JUNB, HLA-DRB1, MS4A4A, CYCS, TFF3, MMP12, ARPC3, DAB2, HCST, IFI30, APOE, CD163L1, NPC2, POLR2L, MT-ND3, RPS26, LGALS3, ATP5MK, ZFP36L1, OAZ1, GSTO1, MFSD1, FPR3, SAT1, CCL18, HLA-B, EIF2S2, LIPA, NR4A1, HBEGF, NME2, NRP1, AP2S1, CST3, SRGN, RNASE6, CCL3L1, AIF1, IER3, HLA-DMA, HLA-DRA, CXCL1, RB1, RPL38, SDC3, MT-ND4L, LGALS1, GPX4, ICAM1, CCL4L2, HLA-C, CD59, ABCA1, C1QC, NINJ1, GPR183, CD14, HLA-DQB1, C1QA, RPL29, PRSS2, DEFA6, MS4A6A, CD83, TYROBP, RPS27, HLA-DPA1, SLC40A1, NAIP, LILRB5, ISG15, RGS10, HLA-DPB1, LMNA, ABL2, CXCL3, FABP6, CLEC10A, CRIP1, MRC1, LPAR6, SNX2, IQGAP2, UQCR11, DMXL2, A2M, NDUFA3, TPP1, ATP5IF1, RPS21, ELOB, YBX3, COX6A1, HLA-DQA1, RPS28, NFKBIZ, FGL2, RPL18A, CD209, LILRB2, RPS29, EEF1D, NDUFA11, PA2G4, EIF1, CD40, ITGA4, DUSP2

Column: gutjnl-74-6-s004.xlsx-intestine-myeloid_reclustered-Unnamed_8
Genes (217): LGALS1, CXCL8, GAPDH, STX11, CEBPB, RPL35, RPS21, MAFB, AQP9, EREG, ANXA1, RPL6, ANXA2, B4GALT5, S100A9, RPL36A, CCRL2, RPL34, EMP3, RPS26, TMA7, RPL38, COXFA4L3, EIF1B, DEFA6, SRGN, GPCPD1, OLR1, NFAT5, CD14, RPS9, TIMP1, CD55, ATP2B1, RPL18A, CD93, BCL2A1, KYNU, LITAF, FABP1, PIM3, NFKB1, IL1B, ACSL1, YBX3, S100A6, TFF3, FPR1, DDX21, CXCL2, PLCG2, IFITM2, S100A12, LCP1, EEF1D, LIMS1, VCAN, ATP13A3, BASP1, DDX3X, PTGS2, NFKBIA, GK, IRF2BP2, IER3, CTSS, CCL20, REG1A, RPS16, GNG5, RNF19B, ETS2, RPL8, VEGFA, BZW1, PLAUR, TNFAIP3, SLC11A1, G0S2, GBP2, EZR, CXCL3, PIK3AP1, S100A8, PMAIP1, NABP1, CCL4L2, DDX5, TNIP1, IL1A, RPS29, PLA2G2A, CCL4, NCF2, ZEB2, PSMA6, MNDA, TPM3, INSIG1, HIF1A, THBS1, CCL3, PPP1R15A, SOD2, YWHAZ, DUSP6, CTNNB1, VMP1, BIRC3, SPINK4, CRIP1, RPL39, RPLP2, SERPINB1, RPS27, NLRP3, PPIF, ATP5ME, CSNK1A1, SH3BGRL3, REG3A, TNFAIP8, TYROBP, PFKFB3, AHNAK, H3-3B, LCP2, CLIC1, AGR2, SERPINB2, H3-3A, ANXA5, FABP6, PRSS2, CFL1, VIM, TSPO, DMXL2, SLC25A37, APOBEC3A, NRIP1, MAP2K3, SAT1, PIGR, TNFRSF1B, CDKN1A, EHD1, MT-ND3, ARL5B, PABPC1, CD300E, APLP2, BTG1, OLFM4, NINJ1, TAGLN2, RPL36, PHLDA1, RPS28, IL6R, SLC2A3, S100A4, IL1RN, CD44, CCL3L1, MSN, NFKBIZ, FAU, MXD1, OAZ1, FTH1, TET2, DEFA5, CREM, RPL28, BACH1, ENO1, FCN1, NFE2L2, IQGAP1, S100A10, IVNS1ABP, PNRC1, NDUFB1, DSE, PDE4B, CFLAR, EIF1, C5AR1, SERPINA1, NAMPT, PFDN5, S100A11, ELL2, LYZ, MARCKS, SERPINB9, PLEK, ATP5F1E, RPL18, RPL29, RPL37A, WTAP, PGK1, MAP3K8, RPLP1, ELOB, LRRFIP1, TNFAIP2, RPL37, SELENOK, TNIP3, FLNA, KDM6B, RPS15, SAMSN1, AREG
